Paper: PMC10091571
Gene lists read by software from the paper's tables and supplementary files (Rummagene). Names were converted to human gene symbols, whatever the organism studied; row order is not kept.

Column: 40359_2023_Article_1111.nxml--Item
Caption: The EFA was performed on scores from a randomly selected subsample (n = 5**1**)  Factor loading for PBRS and NBRS items in pattern matrix (n = 512)p1p2p3p4p5p6p7p8p9
Genes (4): EXOSC10, EXOSC2, EXOSC8, EXOSC9
